Paper: PMC8756507
Gene lists read by software from the paper's tables and supplementary files (Rummagene). Names were converted to human gene symbols, whatever the organism studied; row order is not kept.

Column: main.nxml--Gene
Genes (21): SLC22A5, TOX3, TOM1L1, MAN2C1, ANKRD55, KLHL25, FGF10, TMEM184B, SSBP4, ZNF404, CASP8, DNAJB7, RPS23, EOMES, FAM114A1, CCDC91, L3MBTL3, RCCD1, KLHDC7A, PIDD1, CBX8
